Gene lists read by software from the paper's tables and supplementary files (Rummagene). Names were converted to human gene symbols, whatever the organism studied; row order is not kept.

Genes (2498): AAAS, AAR2, AASDHPPT, AASS, AATF, ABCB10, ABCB6, ABCB7, ABCD3, ABCE1, ABCF1, ABCF2, ABRAXAS1, ACAA1, ACACA, ACACB, ACADSB, ACAT1, ACIN1, ACOT2, ACOT7, ACOT8, ACOT9, ACSF3, ACSL3, ACTA1, ACTA2, ACTL6A, ACTMAP, ACTN4, ACTR1A, ADAR, ADD1, ADNP, ADNP2, ADPRS, ADRM1, AFDN, AFF1, AFF4, AFG3L2, AGFG1, AGFG2, AGK, AHCTF1, AHCY, AHDC1, AHNAK, AHSA1, AIFM1, AIMP2, AK1, AK3, AKAP3, AKAP8, AKAP8L, ALDH18A1, ALDH1B1, ALDH1L2, ALDH2, ALG5, ALKBH2, ALKBH5, ALYREF, AMOT, ANAPC1, ANAPC5, ANAPC7, ANK2, ANKHD1-EIF4EBP3, ANKRD11, ANKRD17, ANLN, ANXA1, ANXA11, ANXA2, ANXA6, ANXA7, AP1G1, AP1M1, AP2A1, AP2A2, AP2B1, AP2M1, AP3B1, AP3D1, AP3M1, AP3S1, APBB1, API5, APMAP, APRT, AQR, ARB2A, ARCN1, ARF1, ARF4, ARF5, ARF6, ARFGAP1, ARGLU1, ARHGAP11A, ARHGAP19, ARHGEF1, ARHGEF2, ARID1A, ARID1B, ARID2, ARID3A, ARID3B, ARID4A, ARID4B, ARL1, ARL14EP, ARL15, ARL2, ARL6IP5, ARNT, ARPIN-AP3S2, ARVCF, ASCC3, ASF1A, ASF1B, ASH2L, ASNS, ASRGL1, ASS1, ATAD2, ATAD3A, ATAD5, ATF2, ATF7, ATF7IP, ATG9A, ATN1, ATP13A1, ATP1A1, ATP2A2, ATP2B1, ATP5F1A, ATP5F1B, ATP5F1C, ATP5F1D, ATP5MF-PTCD1, ATP5MG, ATP5PO, ATP6AP2, ATP6V1A, ATP6V1B2, ATP6V1H, ATRX, ATXN10, ATXN2, ATXN2L, AUNIP, AUP1, AURKA, AURKB, AUTS2, BABAM1, BABAM2, BACC1, BAG2, BAG3, BAG4, BAG6, BAHCC1, BAP1, BARD1, BAZ1A, BAZ1B, BAZ2A, BAZ2B, BBX, BCAP31, BCAS2, BCCIP, BCKDHA, BCKDK, BCL11A, BCL11B, BCL7A, BCL7C, BCLAF1, BCOR, BCORL1, BEND3, BEND7, BICRA, BIRC2, BIRC5, BIRC6, BIVM-ERCC5, BLM, BLVRA, BMI1, BMP2K, BMS1, BNIP1, BOD1L1, BOP1, BPTF, BRCA1, BRCA2, BRCC3, BRD1, BRD2, BRD3, BRD4, BRD7, BRD8, BRF1, BRIP1, BRIX1, BRPF1, BRPF3, BRWD1, BTAF1, BUB3, BUD13, BYSL, C11orf58, C12orf43, C19orf25, C19orf47, C1D, C1QBP, C1orf174, C1orf35, C1orf52, C2CD4C, C5orf24, CAAP1, CABIN1, CACTIN, CACUL1, CACYBP, CAD, CALD1, CAMK2D, CAND1, CANX, CAPN1, CAPZA1, CAPZA2, CAPZB, CARM1, CARS2, CASP8AP2, CAST, CASZ1, CBR1, CBS, CBX1, CBX2, CBX3, CBX4, CBX5, CBX6, CBX8, CC2D1A, CCAR1, CCAR2, CCDC12, CCDC137, CCDC174, CCDC180, CCDC47, CCDC59, CCDC71, CCDC71L, CCDC86, CCNA2, CCNB1, CCNK, CCNT1, CCT2, CCT3, CCT4, CCT5, CCT6A, CCT6B, CCT7, CCT8, CD2BP2, CDC16, CDC20, CDC23, CDC27, CDC37, CDC40, CDC42, CDC5L, CDC7, CDC73, CDCA2, CDCA5, CDCA7, CDCA7L, CDCA8, CDIPT, CDK1, CDK11A, CDK11B, CDK12, CDK13, CDK2, CDK5, CDK7, CDK9, CDKN1B, CDKN2AIP, CDT1, CDV3, CDYL, CEBPB, CEBPZ, CECR2, CENPB, CENPC, CENPF, CENPH, CENPP, CENPT, CENPU, CENPV, CEP170, CEP350, CEP85, CEPT1, CETN2, CFAP20, CFAP44, CFDP1, CFL1, CFL2, CGGBP1, CHAF1A, CHAF1B, CHAMP1, CHCHD2, CHD1, CHD1L, CHD3, CHD4, CHD5, CHD6, CHD7, CHD8, CHD9, CHEK1, CHERP, CHLSN, CHMP4B, CHMP5, CHORDC1, CHTF18, CHTOP, CIAPIN1, CIC, CILP2, CIRSR, CIZ1, CKAP2, CKAP2L, CKAP4, CKAP5, CKB, CLASP1, CLASP2, CLASRP, CLCC1, CLIC4, CLINT1, CLK3, CLNS1A, CLPB, CLPP, CLPTM1L, CLPX, CLSPN, CLTA, CLTC, CMAS, CMPK1, CMTR1, CNN2, CNN3, CNOT1, CNOT2, CNOT3, COASY, COIL, COPA, COPB1, COPB2, COPE, COPG1, COPG2, COQ8A, COQ8B, CORO1C, CORO7, COTL1, CPSF1, CPSF2, CPSF3, CPSF6, CPSF7, CPVL, CRCP, CREBBP, CRMP1, CRNKL1, CSE1L, CSK, CSNK2A1, CSNK2A2, CSNK2B, CSRP2, CSTF1, CSTF2, CSTF2T, CSTF3, CTBP1, CTBP2, CTCF, CTDSPL2, CTNNB1, CTNND1, CTPS1, CTR9, CTSB, CTSZ, CTTN, CUEDC2, CUL1, CUL4A, CUL4B, CUL5, CUX1, CWC22, CWC25, CWC27, CWF19L1, CWF19L2, CYFIP1, CYFIP2, CYP2S1, CYP4X1, DAP3, DARS1, DARS2, DAXX, DAZAP1, DCAF13, DCAF7, DCAKD, DCLK1, DCLRE1A, DCTN1, DDB1, DDB2, DDOST, DDX1, DDX10, DDX11, DDX17, DDX18, DDX19B, DDX21, DDX23, DDX24, DDX27, DDX31, DDX39A, DDX39B, DDX3X, DDX41, DDX42, DDX46, DDX47, DDX5, DDX50, DDX52, DDX54, DDX55, DDX56, DDX6, DEK, DENND4B, DENND5A, DENND6A, DFFA, DFFB, DGLUCY, DHCR7, DHFR, DHRS7B, DHX15, DHX16, DHX29, DHX30, DHX33, DHX35, DHX37, DHX38, DHX8, DHX9, DIAPH1, DIDO1, DIMT1, DIS3, DKC1, DLAT, DLD, DLGAP5, DLX1, DLX6, DMAP1, DNAAF5, DNAJA2, DNAJA3, DNAJB2, DNAJB6, DNAJC10, DNAJC11, DNAJC17, DNAJC21, DNAJC3, DNAJC8, DNAJC9, DNM1, DNM1L, DNM2, DNMT1, DNMT3A, DNMT3B, DNTTIP1, DNTTIP2, DOCK11, DOCK7, DONSON, DOT1L, DPCD, DPF1, DPM1, DPY30, DPYSL2, DPYSL3, DPYSL5, DRG1, DRG2, DROSHA, DSN1, DSP, DSTN, DTL, DTYMK, DUT, DVL2, DYNC1H1, DYNC1LI1, DYNLL1, DYNLT1, E2F3, E2F6, E2F7, E2F8, EARS2, EBF3, EBNA1BP2, ECH1, ECHDC1, ECPAS, ECT2, EDC3, EDC4, EDF1, EED, EEF1A1, EEF1A2, EEF1D, EEF1G, EEF2, EEFSEC, EFHD2, EFTUD2, EGR1, EHD4, EHMT1, EHMT2, EIF2AK2, EIF2B1, EIF2B2, EIF2B3, EIF2B4, EIF2D, EIF2S1, EIF2S2, EIF2S3, EIF3A, EIF3B, EIF3C, EIF3D, EIF3E, EIF3F, EIF3G, EIF3I, EIF3L, EIF4A1, EIF4A2, EIF4A3, EIF4B, EIF4G1, EIF4G2, EIF4H, ELAC2, ELAVL1, ELF1, ELF2, ELOA, ELOB, ELOC, ELP1, EMC1, EMD, EME1, EMSY, ENO1, ENSA, EP400, EPB41, EPB41L2, EPOP, EPPK1, EPRS1, ERCC3, ERCC4, ERCC5, ERCC6, ERH, ERI1, ERICH1, ERLIN1, ERLIN2, ESCO1, ESCO2, ESF1, ESRP2, ESRRA, ESS2, ESYT1, ESYT2, ETF1, ETFA, ETV3, EXO1, EXOC4, EXOSC1, EXOSC10, EXOSC2, EXOSC3, EXOSC4, EXOSC5, EXOSC6, EXOSC7, EXOSC8, EXOSC9, EZH2, EZR, F11, FADS2, FAM120A, FAM120B, FAM169A, FAM204A, FAM227A, FAM50A, FANCD2, FANCI, FAR1, FARP1, FARSA, FARSB, FASN, FASTKD2, FASTKD4, FASTKD5, FBL, FBLIM1, FBRS, FBRSL1, FBXL18, FBXO38, FDXR, FECH, FEN1, FER, FH, FHL1, FIGNL1, FIP1L1, FLII, FLNA, FLNB, FLOT1, FLYWCH1, FLYWCH2, FMR1, FNBP4, FOXD2, FOXK1, FOXK2, FOXP1, FOXP4, FOXRED1, FRG1, FSAF1, FSCN1, FTSJ3, FUBP1, FUBP3, FUS, FXR1, FXR2, G6PD, GABPA, GALK1, GANAB, GAPDH, GAR1, GART, GATA6, GATAD1, GATAD2A, GATAD2B, GATD3, GCDH, GCFC2, GCLM, GCN1, GEMIN5, GEMIN6, GFM2, GFPT1, GIGYF2, GINS1, GIT1, GK, GLI3, GLO1, GLS, GLT8D1, GLUD1, GLUD2, GLYR1, GMEB1, GMEB2, GMNN, GMPPA, GMPS, GNAS, GNE, GNL1, GNL2, GNL3, GNL3L, GOLPH3L, GON4L, GPALPP1, GPATCH1, GPATCH11, GPATCH4, GPATCH8, GPKOW, GPS2, GPSM1, GRAMD1A, GRWD1, GSE1, GSK3A, GSPT1, GSTK1, GTF2A1, GTF2B, GTF2E1, GTF2E2, GTF2F1, GTF2F2, GTF2H2C_2, GTF2H4, GTF2I, GTF3C1, GTF3C2, GTF3C3, GTF3C4, GTF3C5, GTPBP1, GTPBP4, GTSE1, GZF1, H1-0, H1-10, H1-2, H1-3, H2AC19, H2AC21, H2AC7, H2AC8, H2AX, H2AZ1, H2AZ2, H2BC26, H2BC3, H2BC5, H3C13, H3C7, H4C11, HACD3, HACL2, HASPIN, HAT1, HAX1, HCFC1, HCFC2, HDAC1, HDAC2, HDAC3, HDGF, HDGFL2, HDGFL3, HDHD5, HDIP1, HDLBP, HEATR1, HELLS, HELZ, HERC2, HEXIM1, HIRA, HIRIP3, HIVEP1, HK1, HLA-A, HLA-B, HLA-DRB1, HLCS, HLTF, HM13, HMCES, HMG20A, HMGA1, HMGA2, HMGB1, HMGB2, HMGN5, HMGXB4, HNRNPA0, HNRNPA1, HNRNPA2B1, HNRNPA3, HNRNPAB, HNRNPC, HNRNPD, HNRNPDL, HNRNPF, HNRNPH1, HNRNPH2, HNRNPH3, HNRNPK, HNRNPL, HNRNPM, HNRNPR, HNRNPU, HNRNPUL1, HNRNPUL2, HOMEZ, HOXA10, HOXA13, HOXA5, HOXB6, HOXB9, HOXC13, HOXD11, HOXD13, HP1BP3, HSD17B10, HSD17B12, HSD17B4, HSDL1, HSDL2, HSF1, HSF2, HSP90AA1, HSP90AB1, HSP90B1, HSPA1B, HSPA2, HSPA4, HSPA4L, HSPA5, HSPA8, HSPA9, HSPB1, HSPB8, HSPD1, HSPH1, HTATSF1, HUWE1, HYOU1, IARS1, IARS2, ICE2, ICMT, IDH2, IDH3A, IDH3B, IDI1, IFI16, IGBP1, IGF2BP1, IGF2BP2, IGF2BP3, IK, ILF2, ILF3, ILKAP, IMMT, INA, INCENP, INO80, INPP5B, INSR, INTS1, INTS12, INTS13, INTS14, INTS4, INTS7, IPMK, IPO11, IPO5, IPO7, IPO8, IPO9, IQGAP1, IQGAP2, IRAK4, IRF2BP1, IRF2BP2, IRS4, ISG20L2, ISY1, ITPR3, IWS1, JADE3, JARID2, JMJD1C, JPH1, JPT1, JPT2, JUN, JUNB, JUND, JUP, KANSL1, KANSL3, KAT6A, KAT6B, KAT7, KAT8, KBTBD6, KBTBD7, KCNH7, KDM1A, KDM1B, KDM2A, KDM2B, KDM3A, KDM3B, KDM4B, KDM5A, KDM5C, KDM6A, KHDRBS1, KHSRP, KIAA0930, KIAA1143, KIF11, KIF18B, KIF1A, KIF20A, KIF20B, KIF22, KIF23, KIF2A, KIF2C, KIF4A, KIF5B, KIFBP, KIFC1, KIN, KIRREL2, KLF10, KLHL15, KMT2A, KMT2B, KNL1, KNOP1, KPNA1, KPNA2, KPNA3, KPNA4, KPNA6, KPNB1, KRI1, KRR1, KRT1, KRT18, L3MBTL2, L3MBTL3, L3MBTL4, LARP1, LARP4, LARP7, LARS1, LARS2, LAS1L, LBR, LCOR, LDB1, LDHA, LDHB, LEF1, LEMD3, LENG8, LEO1, LGALS3BP, LIG1, LIG3, LIMA1, LIN37, LIN54, LIN9, LMCD1, LMF2, LMNA, LMNB1, LMNB2, LMO7, LONP1, LPCAT1, LRCH2, LRIF1, LRPPRC, LRRC1, LRRC40, LRRC41, LRRC42, LRTM3, LRWD1, LSG1, LSM12, LSM2, LSM3, LSM6, LSM8, LTV1, LUC7L, LUC7L2, LUC7L3, LYN, LYPLA2, LYPLAL1, LZIC, MACF1, MACROH2A1, MACROH2A2, MAD2L1, MAFK, MAGED2, MAGOH, MAIP1, MAMLD1, MAP1B, MAP2K1, MAP2K2, MAP2K3, MAP2K7, MAP3K7, MAP4, MAP4K4, MAP7D1, MAP7D2, MAP7D3, MAPRE1, MAPRE2, MAPT, MARCKS, MARK2, MARS1, MASTL, MAT2A, MAT2B, MATR3, MAX, MAZ, MBD1, MBD2, MBD3, MBD4, MBOAT7, MBTD1, MCCC1, MCCC2, MCM10, MCM2, MCM3, MCM3AP, MCM4, MCM5, MCM6, MCM7, MCMBP, MCPH1, MDC1, MDN1, MEAF6, MECOM, MECP2, MED1, MED12, MED16, MED20, MED23, MED26, MED27, MEF2A, MEF2D, MEN1, MEPCE, METTL15, METTL3, MFAP1, MGA, MGMT, MIB2, MICAL3, MICOS13, MIDEAS, MINK1, MIS18A, MIS18BP1, MKI67, MLEC, MLF2, MLH1, MLH3, MLLT1, MLLT10, MMS19, MNX1, MOB1A, MON2, MORC2, MORC3, MORC4, MORF4L1, MORF4L2, MPDU1, MPG, MPHOSPH10, MPHOSPH6, MPHOSPH8, MPND, MPP1, MRE11, MRGBP, MRI1, MRPL13, MRPL14, MRPL16, MRPS11, MRPS2, MRPS31, MRTO4, MSH2, MSH3, MSH6, MSI1, MSL1, MSL3, MSTO1, MTA1, MTA2, MTA3, MTDH, MTF2, MTFP1, MTHFD1, MTHFD1L, MTPAP, MTREX, MTX1, MUS81, MVB12A, MYBBP1A, MYBL2, MYEF2, MYH14, MYH9, MYO19, MYO1B, MYO1C, MYO6, MYO9B, MYSM1, MYT1, NAA10, NAA30, NAA40, NAB1, NAE1, NAMPT, NARS2, NASP, NAT10, NAV3, NBN, NCAPD2, NCAPG, NCAPH, NCBP1, NCBP2, NCBP3, NCLN, NCOA2, NCOA3, NCOA6, NCOA7, NCOR1, NCOR2, NDC1, NDRG1, NDRG3, NDUFA10, NDUFA13, NDUFA6, NDUFA9, NDUFS1, NDUFS2, NDUFS3, NDUFS7, NECAP2, NEDD8, NEK9, NELFA, NELFB, NELFE, NEMP1, NET1, NF1, NFAT5, NFATC2IP, NFIA, NFIC, NFIL3, NFIX, NFRKB, NHLRC2, NHP2, NIFK, NIP7, NIPBL, NKAP, NKAPD1, NKRF, NKX2-1, NKX2-4, NMD3, NME4, NNT, NOC2L, NOC3L, NOC4L, NOL10, NOL6, NOL7, NOL9, NOLC1, NOM1, NOMO1, NONO, NOP14, NOP16, NOP2, NOP53, NOP56, NOP58, NOPCHAP1, NOSIP, NPAT, NPEPPS, NPLOC4, NPM1, NR2C1, NR2C2, NRDE2, NSD1, NSD2, NSD3, NSDHL, NSF, NSMCE3, NSRP1, NSUN2, NT5DC2, NTPCR, NUBPL, NUCKS1, NUCLEOLIN, NUDC, NUDCD2, NUDT1, NUDT11, NUDT21, NUDT4, NUDT5, NUFIP2, NUMA1, NUP107, NUP133, NUP153, NUP160, NUP188, NUP205, NUP210, NUP214, NUP35, NUP50, NUP54, NUP58, NUP62, NUP88, NUP93, NUP98, NUSAP1, NVL, NXF1, NXT1, OAS3, OAT, OBI1, OCLN, OGFR, OGT, OIP5, OPA1, ORC2, ORC3, ORC4, ORC5, ORC6, OSBPL8, OSGEP, OTUB1, OXA1L, OXCT1, OXSR1, P4HA1, P4HA2, PABPC1, PABPC3, PABPC4, PAF1, PAICS, PAK2, PAK4, PALB2, PALD1, PANK4, PAPOLA, PAPOLG, PAPSS1, PAPSS2, PARD3, PARG, PARK7, PARN, PARP1, PATL1, PAX2, PAXBP1, PAXIP1, PBRM1, PBX1, PC, PCBP1, PCBP2, PCCA, PCCB, PCF11, PCGF1, PCGF6, PCID2, PCK2, PCM1, PCMT1, PCNA, PCNP, PCYT1A, PCYT1B, PDAP1, PDCD11, PDCD4, PDCD5, PDCD6, PDCD6IP, PDE2A, PDHA1, PDHB, PDK1, PDK3, PDLIM1, PDLIM7, PDS5A, PDS5B, PDXP, PEG10, PELO, PES1, PFDN2, PFDN6, PFKL, PFKM, PFKP, PFN1, PGAM5, PGD, PGM3, PHAX, PHB1, PHB2, PHC1, PHC2, PHC3, PHF10, PHF12, PHF14, PHF2, PHF20L1, PHF21A, PHF23, PHF3, PHF6, PHF8, PHGDH, PHIP, PHRF1, PI4KA, PIAS1, PIAS2, PIAS3, PIAS4, PICALM, PIGU, PIK3C2A, PIK3R4, PIMREG, PINX1, PITX1, PITX2, PKM, PKN1, PKN2, PKN3, PKP2, PKP4, PLAA, PLCG1, PLEC, PLIN3, PLK1, PLRG1, PML, PMPCB, PMS1, PNN, PNO1, POGK, POGZ, POLA1, POLA2, POLD1, POLD2, POLD3, POLDIP3, POLR1C, POLR2A, POLR2B, POLR2E, POLR3A, POLR3B, POLR3C, POLR3D, POLR3E, POLR3F, POLR3G, POLRMT, POM121C, POP1, POP4, POP7, POU2F1, POU2F3, PPAN-P2RY11, PPHLN1, PPIE, PPIH, PPIL1, PPIL2, PPIL3, PPIL4, PPIP5K2, PPM1D, PPM1F, PPM1G, PPME1, PPP1CA, PPP1CB, PPP1CC, PPP1R10, PPP1R2, PPP1R26, PPP2R5D, PPP3CB, PPP4C, PPP4R2, PPP4R3A, PPP4R3B, PPWD1, PQBP1, PRC1, PRCC, PRDM15, PRDM16, PRDX1, PRDX2, PRDX6, PREP, PRIM2, PRKAA1, PRKAA2, PRKACA, PRKACB, PRKAG1, PRKCA, PRKCD, PRKDC, PRMT2IP, PRMT5, PRORP, PRP4K, PRPF18, PRPF19, PRPF3, PRPF31, PRPF38A, PRPF4, PRPF40A, PRPF40B, PRPF6, PRPF8, PRPS1, PRPS1L1, PRPSAP2, PRR12, PRR14, PRRC2A, PRRC2B, PRRC2C, PRRX1, PRXL2A, PSEN2, PSIP1, PSMA4, PSMA7, PSMC1, PSMC2, PSMC3, PSMC4, PSMC5, PSMC6, PSMD1, PSMD12, PSMD14, PSMD2, PSMD3, PSMD6, PSME3, PSME3IP1, PSPC1, PTBP1, PTBP3, PTPN11, PTPN13, PTRH2, PUF60, PUM1, PUM2, PURA, PURB, PUS1, PUS7, PWP2, PWWP2A, PWWP3A, PXDNL, PYCR2, PYGB, PYGL, QARS1, QNG1, QRICH1, QSER1, RAB10, RAB12, RAB13, RAB14, RAB18, RAB1B, RAB21, RAB2A, RAB2B, RAB32, RAB35, RAB3B, RAB3GAP2, RAB5A, RAB5C, RAB6A, RAB8A, RAB9A, RABL3, RABL6, RACGAP1, RACK1, RAD18, RAD21, RAD23A, RAD23B, RAD50, RAD51AP1, RAD51C, RAD54B, RAD54L, RAD54L2, RAE1, RAI1, RALY, RAMAC, RAN, RANBP1, RANBP2, RANBP3, RANGAP1, RARS1, RAVER1, RB1, RBBP4, RBBP5, RBBP6, RBBP7, RBFOX2, RBM10, RBM12, RBM14, RBM14-RBM4, RBM15, RBM15B, RBM17, RBM19, RBM20, RBM22, RBM23, RBM25, RBM26, RBM27, RBM28, RBM33, RBM34, RBM39, RBM4, RBM5, RBM6, RBM7, RBMX, RBMX2, RBMXL1, RCC1, RCC2, RCL1, RCOR1, RCOR2, RCOR3, RECQL, RECQL5, RER1, RERE, REV3L, REXO1, REXO4, RFC1, RFC2, RFC3, RFC4, RFC5, RFTN1, RFX5, RHEB, RHOA, RHOG, RHOT1, RHOT2, RIF1, RING1, RIOX1, RLF, RLIM, RNASEH2A, RNASEH2B, RNASEH2C, RNF113A, RNF168, RNF169, RNF2, RNF20, RNF220, RNF40, RNGTT, RNMT, RNPS1, RO60, RP9, RPA1, RPA2, RPA3, RPAP1, RPAP3, RPF2, RPL10, RPL10A, RPL11, RPL12, RPL13, RPL13A, RPL14, RPL15, RPL17, RPL18, RPL18A, RPL19, RPL21, RPL22, RPL23, RPL23A, RPL24, RPL26, RPL26L1, RPL27, RPL27A, RPL28, RPL29, RPL3, RPL30, RPL31, RPL32, RPL34, RPL35, RPL35A, RPL36, RPL36A, RPL37A, RPL38, RPL4, RPL5, RPL6, RPL7, RPL7A, RPL7L1, RPL8, RPL9, RPLP0, RPLP1, RPLP2, RPN1, RPN2, RPP14, RPP25, RPP25L, RPP30, RPP38, RPP40, RPRD1A, RPRD1B, RPRD2, RPS10, RPS11, RPS12, RPS13, RPS14, RPS15, RPS15A, RPS16, RPS18, RPS19, RPS2, RPS20, RPS23, RPS24, RPS25, RPS26, RPS27, RPS27A, RPS3, RPS3A, RPS4X, RPS5, RPS6, RPS6KA1, RPS6KA3, RPS6KA5, RPS7, RPS8, RPS9, RPSA, RPTOR, RPUSD3, RREB1, RRM2, RRP12, RRP15, RRP1B, RRP36, RRP7A, RRP8, RSBN1, RSBN1L, RSF1, RSL1D1, RSRC1, RSRC2, RTCB, RTF1, RTF2, RTKN2, RTRAF, RUVBL1, RUVBL2, RXRA, SAE1, SAFB, SAFB2, SALL2, SAMD1, SAMHD1, SAP130, SAP18, SAP30BP, SARM1, SARNP, SART1, SART3, SASS6, SATB1, SBDS, SBNO1, SBNO2, SCAF11, SCAF4, SCAF8, SCFD1, SCML2, SCNM1, SCYL1, SCYL2, SDAD1, SDE2, SEC16A, SEC22B, SEC23B, SEC24A, SEC24B, SEC24C, SEC31B, SEC61A1, SEC61A2, SEC63, SENP1, SENP3, SENP6, SEPHS1, SEPTIN11, SEPTIN2, SEPTIN7, SEPTIN9, SERBP1, SERPINH1, SET, SETD1A, SETD2, SETD5, SETDB1, SETX, SF1, SF3A1, SF3A2, SF3A3, SF3B1, SF3B2, SF3B3, SF3B4, SF3B5, SF3B6, SFPQ, SFSWAP, SFXN1, SFXN3, SFXN4, SGO1, SGO2, SGPL1, SH3PXD2B, SHC1, SHCBP1, SHMT2, SHPRH, SHTN1, SIK3, SIN3A, SKA3, SKI, SKIC2, SKIC3, SKP1, SLC16A1, SLC1A5, SLC25A1, SLC25A10, SLC25A11, SLC25A13, SLC25A15, SLC25A21, SLC25A24, SLC25A3, SLC25A4, SLC25A5, SLC25A6, SLC27A4, SLC37A4, SLC3A2, SLC4A1AP, SLC7A5, SLF1, SLF2, SLFN11, SLK, SLTM, SLU7, SLX4, SLX4IP, SLX9, SMAP2, SMARCA1, SMARCA2, SMARCA4, SMARCA5, SMARCAD1, SMARCAL1, SMARCB1, SMARCC1, SMARCC2, SMARCD1, SMARCD2, SMARCD3, SMARCE1, SMC1A, SMC2, SMC3, SMC4, SMC5, SMC6, SMCHD1, SMG7, SMG9, SMN2, SMNDC1, SMPD4, SMTN, SNCA, SNCG, SND1, SNRNP200, SNRNP40, SNRNP70, SNRPA, SNRPA1, SNRPD1, SNRPD2, SNRPD3, SNRPE, SNRPN, SNU13, SNW1, SNX2, SNX3, SNX4, SON, SOX5, SP1, SP2, SPAG7, SPAG9, SPART, SPATA2, SPDL1, SPEN, SPIN1, SPINDOC, SPTLC1, SPTY2D1, SRA1, SRBD1, SRC, SRCAP, SRFBP1, SRM, SRP14, SRP68, SRP9, SRPK1, SRPK2, SRPRA, SRPRB, SRRM1, SRRM2, SRRT, SRSF1, SRSF11, SRSF2, SRSF3, SRSF4, SRSF6, SRSF7, SRSF9, SS18L2, SSB, SSBP1, SSR4, SSRP1, STAG2, STAMBPL1, STAT1, STAT3, STAU1, STAU2, STEEP1, STIM1, STING1, STK35, STMN1, STOML2, STOX2, STRAP, STRBP, STT3A, STT3B, STXBP2, STXBP3, SUB1, SUCLA2, SUCLG1, SUDS3, SUGP1, SUGP2, SUGT1, SULT1A1, SUMO1, SUN2, SUPT16H, SUPT20H, SUPT5H, SUPT6H, SUPT7L, SURF4, SURF6, SUZ12, SYMPK, SYNCRIP, SYNRG, SYTL4, TAB1, TAB2, TADA3, TAF1, TAF10, TAF12, TAF15, TAF3, TAF4, TAF5, TAF5L, TAF6, TAF6L, TAF7, TAF8, TAF9, TAF9B, TAGLN2, TAP1, TARDBP, TARS1, TASOR, TASOR2, TBCB, TBL1XR1, TBL3, TBX1, TCEA1, TCEAL3, TCEAL4, TCEAL6, TCERG1, TCF12, TCF20, TCF7, TCF7L2, TCOF1, TCP1, TDP2, TDRD6, TDRP, TEAD2, TECR, TELO2, TENT4B, TERF2, TES, TET1, TEX10, TEX264, TFAP2A, TFAP4, TFDP1, TFE3, TFIP11, TFRC, TGM4, THAP4, THEM6, THOC2, THRAP3, THUMPD1, THYN1, TICRR, TIGAR, TIMELESS, TIMM21, TIMM44, TIMM50, TIPRL, TJP1, TJP2, TKT, TLE3, TLK1, TLK2, TLN1, TM9SF3, TMED10, TMED4, TMED5, TMEM109, TMEM209, TMEM214, TMEM263, TMEM33, TMPO, TNPO1, TNPO3, TNRC18, TNRC6A, TNRC6B, TOE1, TOMM22, TOMM40, TONSL, TOP1, TOP2A, TOP2B, TOP3A, TOPBP1, TOPORS, TOR1AIP1, TOX2, TOX4, TP53, TP53BP1, TP53RK, TP73, TPR, TPX2, TRA2B, TRAP1, TRIM24, TRIM25, TRIM28, TRIM33, TRIP12, TRIP13, TRIR, TRMT1, TRMT10C, TRMT1L, TRMT5, TRMT6, TRMT61A, TRNT1, TRPS1, TRRAP, TRUB1, TSFM, TSHZ3, TSLIG3B, TSR1, TTF2, TTK, TTN, TUBA1A, TUBA1B, TUBA1C, TUBA3E, TUBB, TUBB2A, TUBB2B, TUBB3, TUBB4A, TUBB4B, TUBB6, TUBG1, TUBGCP2, TUBGCP3, TUFM, TUT4, TWF1, TWF2, TXN, TYMS, U2AF1, U2AF2, U2SURP, UBA1, UBA2, UBAC2, UBAP2, UBAP2L, UBB, UBE2M, UBE2N, UBE2S, UBE2T, UBE3C, UBLCP1, UBN1, UBN2, UBR5, UBR7, UBTF, UBXN6, UBXN7, UCK2, UFL1, UGDH, UHRF1, UIMC1, UNC45A, UNG, UPF1, UPF3B, UQCRC2, USP1, USP11, USP36, USP39, USP42, USP48, USP5, USP54, USP7, USP9X, UTP11, UTP14A, UTP18, UTP20, UTP6, VAMP7, VARS1, VARS2, VCP, VDAC1, VDAC2, VDAC3, VEZF1, VGLL4, VIM, VPS33B, VPS35, VPS72, VRK1, VWA8, WAC, WAPL, WARS1, WASL, WBP11, WDHD1, WDR18, WDR3, WDR33, WDR36, WDR46, WDR48, WDR5, WDR70, WDR76, WDR82, WDR83, WIPF1, WIPI2, WIZ, WRN, WRNIP1, XAB2, XIAP, XPC, XPO1, XPO5, XPO7, XPOT, XRCC1, XRCC4, XRCC5, XRCC6, XRN2, XXYLT1, YAF2, YAP1, YARS1, YARS2, YBX1, YBX3, YEATS2, YEATS4, YIPF5, YJU2, YLPM1, YME1L1, YTHDC1, YTHDC2, YTHDF1, YTHDF2, YWHAB, YWHAE, YWHAG, YWHAH, YWHAQ, YWHAZ, YY1, YY1AP1, ZBED4, ZBTB10, ZBTB11, ZBTB12, ZBTB21, ZBTB24, ZBTB33, ZBTB34, ZBTB4, ZC3H11A, ZC3H14, ZC3H15, ZC3H18, ZC3H3, ZC3H4, ZC3H6, ZC3HAV1, ZC3HC1, ZCCHC12, ZCCHC8, ZEB1, ZEB2, ZFC3H1, ZFHX3, ZFHX4, ZFP62, ZFP82, ZFP90, ZFP91, ZFR, ZFYVE16, ZGPAT, ZGRF1, ZHX2, ZHX3, ZIC2, ZKSCAN1, ZKSCAN3, ZKSCAN4, ZKSCAN8, ZMAT2, ZMYM2, ZMYM3, ZMYM4, ZMYND8, ZNF100, ZNF106, ZNF107, ZNF121, ZNF136, ZNF148, ZNF174, ZNF207, ZNF217, ZNF221, ZNF226, ZNF227, ZNF24, ZNF257, ZNF268, ZNF273, ZNF280B, ZNF280C, ZNF280D, ZNF281, ZNF286A, ZNF292, ZNF317, ZNF318, ZNF326, ZNF362, ZNF384, ZNF385A, ZNF420, ZNF445, ZNF451, ZNF462, ZNF483, ZNF503, ZNF507, ZNF512, ZNF512B, ZNF516, ZNF518B, ZNF536, ZNF566, ZNF567, ZNF572, ZNF592, ZNF608, ZNF609, ZNF620, ZNF622, ZNF629, ZNF638, ZNF644, ZNF646, ZNF652, ZNF687, ZNF7, ZNF703, ZNF711, ZNF746, ZNF768, ZNF771, ZNF777, ZNF8, ZNF813, ZNF84, ZNF850, ZNF91, ZNHIT6, ZRANB2, ZSCAN18, ZSCAN20, ZSCAN21, ZSCAN25, ZW10
Column: Table2.XLSX-S2A_-_Histone_TurboID-Unnamed_2
Caption: Click here for additional data file

Paper: PMC8984119 (part 1 of 2)
